Source: Rummagene, which extracts columns of genes from supplementary tables. Genes are given as human symbols even where the study used another organism, and not in the table's order.

Genes (10): ANXA4, BNC2, CD109, CD55, CFB, COL1A1, CPPED1, FOXP1, GALNT6, GCNT1
Column: vdaa163_suppl_supplementary_table_s2.docx-0-ADAMTS2
Caption: 2A. Differential gene expression analysis identified 26 genes distinctively associated with the CD133low/CD109high changes (**Supplementary Table 2**)  Click here for additional data file

Genes (10): ISLR, KIAA1217, KIF16B, LURAP1L, MYLIP, MYO1D, PERP, PLAGL1, POPDC3, PTPRM
Column: vdaa163_suppl_supplementary_table_s2.docx-0-GZMB
Caption: 2A. Differential gene expression analysis identified 26 genes distinctively associated with the CD133low/CD109high changes (**Supplementary Table 2**)  Click here for additional data file

Paper: PMC7764499
